Source: Rummagene, which extracts columns of genes from supplementary tables. Genes are given as human symbols even where the study used another organism, and not in the table's order.

Genes (9): ALDH1A1, CCND1, CDH2, MYC, NRARP, POU5F1, SOX2, TWIST1, VEGFA
Column: 41467_2021_22971_MOESM6_ESM.xlsx-F1j-Unnamed_1

Genes (8): ALDH1A1, CD44, CDH2, NANOG, PROM1, SNAI2, SOX2, TWIST1
Column: 41467_2021_22971_MOESM6_ESM.xlsx-FS3f-Unnamed_1

Genes (5): HES1, HES5, HEY1, HEY2, NRARP
Column: 41467_2021_22971_MOESM6_ESM.xlsx-FS6d-Unnamed_1

Genes (11): CCND1, DTX1, HES1, HES4, HES5, HEY1, ID1, IL7R, MYC, NRARP, VEGFA
Column: 41467_2021_22971_MOESM6_ESM.xlsx-FS6h-Unnamed_1

Genes (950): A2ML1, ABCA4, ACAP1, ACER2, ACKR3, ACKR5, ACOT4, ACOT6, ACR, ACRBP, ACTBL2, ACTC1, ACTG2, ACTL8, ACTN3, ACVR1C, ADAM33, ADAMTS18, ADAMTS5, ADCY10, ADCYAP1, ADGRF4, ADRA1A, ADRB2, AFAP1L2, AIFM3, AJM1, AK8, AKR1C1, ALLC, ALPG, ALPK2, AMN1, AMOT, ANKRD1, ANKRD20A1, ANKRD33, ANKRD33B, ANKRD35, ANPEP, AOX1, APCDD1L, APOF, APOL1, APOL4, APOL6, AQP10, AQP2, AQP8, ARC, ARHGAP15, ARL11, ARL9, ARMCX1, ARMCX2, ARMH2, ARRDC3, ASB10, ATCAY, ATF3, ATP6V0D2, AVPR2, B3GNT7, BAAT, BBS5, BCAS1, BCL11B, BEAN1, BEST1, BEST4, BHLHA15, BHLHE40, BLK, BMF, BMP3, BMP6, BNIP5, BOK, BOLA2B, BOP1, BRINP2, BTBD16, BTBD19, BTK, BTN1A1, C10orf67, C11orf96, C19orf38, C1QTNF1, C1QTNF2, C1RL, C20orf202, C20orf203, C3, C3AR1, C8orf89, C9orf152, C9orf153, CABP7, CACNA1F, CALB1, CALCB, CALHM3, CAMP, CAPN8, CASP4, CASS4, CATSPERG, CAV1, CBY2, CCDC141, CCDC198, CCDC89, CCIN, CCL27, CCM2L, CCN1, CCN2, CCNA1, CCNP, CCR7, CD14, CD163L1, CD1D, CD226, CD248, CD300LG, CD34, CD70, CD79A, CDC42BPG, CDCP1, CDH1, CDH13, CDH18, CDH6, CDH7, CDHR4, CDK11A, CEACAM1, CEACAM8, CELF5, CENPE, CFAP161, CFAP206, CFAP43, CFAP61, CFI, CFP, CGAS, CGB3, CGREF1, CHAC1, CHI3L2, CHODL, CHRM3, CHRM4, CHRNA9, CHRNE, CIMAP3, CIMIP2A, CLCN1, CLDN24, CLDN4, CLDN9, CLEC18A, CLEC18B, CLEC2L, CLIC3, CMKLR2, CMPK2, CMTM1, CNBD2, CNN1, CNTN6, COL12A1, COL13A1, COL14A1, COL15A1, COL2A1, COL3A1, COL4A4, COL5A3, COL9A1, COPZ2, COXFA4L2, CPA2, CPED1, CPLX3, CPLX4, CPN1, CPN2, CPO, CREBRF, CRHR1, CRISPLD2, CRYGN, CSF2RA, CSF3, CSNK1E, CST6, CTHRC1, CTRC, CTSS, CX3CR1, CXCL8, CXCL9, CXCR1, CXCR6, CYP2C18, CYP2C19, CYP2C9, CYP2W1, CYP4F22, CYS1, DAPP1, DBP, DCLK1, DDC, DDIT3, DDIT4L, DDX43, DGAT2, DGKB, DGKK, DHRS2, DIRAS3, DLL4, DMRT2, DMRT3, DNAH12, DNAH17, DNAH8, DNAI2, DNAJA4, DNAJB7, DNAJC5B, DNER, DRC11L, DRD1, DSCAML1, DSG3, DSP, DUSP1, DUSP8, EBF2, EBI3, EFCAB6, EFCC1, EFEMP1, EFNB2, EGFL6, EGR1, EGR2, EGR3, ELAPOR1, ELOA2, ELOVL3, EMILIN2, EMP1, ENC1, ENDOU, ENTPD2, ENTPD8, ENTREP1, EPHA4, EPHA5, EREG, ERVH48-1, ESRRG, ETS1, ETV4, ETV5, ETV7, EVPL, EXOC3L4, EYA1, F13B, F3, F5, F8A1, FAM111B, FAM13C, FAM162B, FAM217A, FAM221B, FANK1, FBXO40, FBXO43, FCGBP, FCN3, FERMT3, FFAR4, FGD2, FGF13, FGF17, FGF19, FGF6, FGR, FIBCD1, FILIP1L, FJX1, FLG2, FMC1, FMN1, FNDC7, FNDC9, FOS, FOXD4L3, FOXN1, FRAT1, FREM3, FRMPD4, FSCN3, FUT3, FUT5, FXYD1, FXYD6, GABRB2, GABRG1, GABRR2, GADD45A, GADD45G, GADL1, GALNT5, GALR3, GARIN1A, GARIN1B, GARIN4, GAS2L2, GAST, GBP6, GCM1, GCNT1, GDF15, GJA5, GJB3, GLIPR1L1, GLYAT, GMFG, GNAT1, GOLGA6A, GP5, GPD1, GPHA2, GPM6A, GPR12, GPR151, GPR158, GPR17, GPR3, GPR4, GPR62, GPR84, GPR85, GREM2, GRIK2, GRIN2A, GRM2, GRM3, GSX1, GTPBP6, GUCY1B1, GYS2, GZMM, H2AC11, H2AC15, H2AC8, H3C11, H3C4, H4C12, H4C15, H4C5, HAGHL, HAND1, HAS2, HBEGF, HCLS1, HCRTR1, HCST, HELT, HENMT1, HEPH, HEPHL1, HERPUD1, HES2, HES5, HEY2, HEYL, HGD, HHATL, HIF3A, HIPK4, HJV, HLA-DRA, HNF4A, HOXD12, HPCA, HPGD, HPN, HPSE2, HPX, HRH1, HS6ST1, HSPA5, HSPA6, HSPB8, HTR1F, HTR3A, HUS1B, HVCN1, ICAM2, ICAM4, ID1, ID3, IER5, IFI16, IFI44L, IFIT2, IFIT3, IGF2, IGFBP5, IGFL2, IHH, IL15, IL17F, IL17RE, IL1R2, IL1RAPL1, IL31, IL33, IL4I1, ILDR1, IMPG1, IMPG2, INHBA, INHBB, INSC, INSL3, INSL4, INSM2, IQSEC3, IRAK3, IRF5, IRF8, IRGC, ITGA10, ITGA8, ITGA9, ITGAM, ITGB8, ITIH5, JAG1, JAKMIP1, JPH4, JSRP1, JUN, KANK4, KCNA1, KCNA5, KCNA7, KCND2, KCND3, KCNE4, KCNE5, KCNF1, KCNH8, KCNJ3, KCNK3, KCTD4, KDF1, KHDC3L, KIAA1755, KIAA2012, KIF12, KIF4B, KLB, KLF10, KLF4, KLHL33, KLK13, KLK14, KLLN, KRT18, KRT8, KRTAP21-2, KRTDAP, LAMB3, LBP, LCE5A, LCK, LDHD, LILRB5, LIPG, LKAAEAR1, LMO3, LRATD2, LRGUK, LRIT1, LRP2, LRRC32, LRRC3C, LRRC70, LRTM2, LRTM3, LTA, LTF, LURAP1L, LY6G6D, LYNX1, LYZ, MACC1, MAEL, MAFF, MAGED4, MAP2K6, MAP7D2, MAPK4, MAS1, MATN4, MC2R, MC4R, MCF2, MDH1B, ME3, MEIOSIN, MESP2, MFAP5, MFNG, MGAM, MGAM2, MILR1, MMP10, MMP13, MMP3, MOBP, MOG, MORN5, MOV10L1, MPL, MRO, MROH2B, MSC, MSH4, MSR1, MSTO1, MTUS2, MXRA5, MYADML2, MYCBPAP, MYCN, MYO1A, MYO1G, MYO1H, MYOM2, MYOM3, MYRIP, MYZAP, NAALADL1, NAALADL2, NANOS2, NANOS3, NAPSA, NAV3, NCCRP1, NCF1, NDP, NECTIN4, NEDD9, NEGR1, NEU4, NFAM1, NFE2, NGFR, NHLH1, NHLH2, NIPAL4, NKX6-2, NLRP1, NLRP12, NMBR, NMUR2, NOG, NOTCH1, NPAS3, NPC1L1, NPFFR2, NPIPA2, NPIPA3, NPIPA5, NPIPB13, NPIPB8, NPPB, NR5A2, NRARP, NRXN3, NTMT2, NTN5, NUPR1, NWD1, NXF2B, NYX, OASL, OBP2A, ODF4, OLFM3, OPRD1, OR11H12, OR13H1, OR2W3, OR6A2, OSM, OTOP2, OTP, OVCH1, OVOL1, OXT, P2RX5, P2RX7, P2RY13, PACSIN1, PAMR1, PARVG, PATE1, PAX5, PCDH11X, PCDHA13, PCDHA3, PCDHA9, PCDHB12, PCDHGA1, PCDHGB3, PCDHGB4, PDCL2, PDE3A, PDE6G, PEAK3, PEAR1, PECAM1, PERM1, PEX5L, PGBDF, PHETA2, PHF24, PHLDA1, PHLDA2, PIGR, PIK3R5, PIM1, PIP5K1B, PIWIL2, PKD1L1, PLA2G10, PLA2G4C, PLA2G5, PLA2R1, PLCXD2, PLEKHD1, PLEKHS1, PLGLB2, PLK2, PLK3, PLPP2, PMEPA1, POU3F2, POU4F2, PPEF2, PPP1R15A, PPP1R1B, PPP2R2B, PPP3R2, PRDM9, PRODH2, PROK1, PRR23C, PRR30, PRRT2, PRSS33, PRSS57, PRSS8, PSD, PTAFR, PTCHD4, PTCRA, PTF1A, PTGS1, PTGS2, PTH2, PTHLH, PTPN5, PTPRZ1, PTX3, PYCARD, PYDC1, PYGM, PYROXD2, QSOX1, RAB27B, RAB3A, RAB44, RANBP3L, RASA4B, RASD1, RASSF10, RASSF6, RBKS, RCSD1, RELB, REP15, RFC4, RFPL1, RFX6, RGPD5, RGS9BP, RHCE, RHEBL1, RHOXF2, RIN2, RNASE1, RNASE7, RND1, RND3, RNF151, RNF17, RNF180, ROPN1L, RORB, ROS1, RPL3L, RRAD, RSPH10B2, RSPO3, RSPO4, RTN4RL1, RXFP1, RXFP4, S100A14, S1PR4, SACK1E, SAG, SAMD11, SAMD13, SAP25, SAT1, SCG3, SCGB1A1, SCGB2B2, SCIN, SCML4, SCN9A, SCNN1G, SCRT1, SCT, SDSL, SELPLG, SEMA5B, SERF1B, SERPINE1, SERTM1, SESN3, SFTPD, SGCZ, SGK3, SGPP2, SH2D3C, SH2D4B, SH2D6, SH3BGR, SH3RF2, SHC3, SHCBP1L, SHD, SIGLEC10, SIX6, SLA, SLA2, SLC11A1, SLC17A3, SLC17A8, SLC22A11, SLC22A6, SLC23A3, SLC25A18, SLC25A47, SLC2A1, SLC2A12, SLC2A5, SLC2A9, SLC32A1, SLC34A2, SLC39A2, SLC44A4, SLC4A1, SLC5A9, SLC6A12, SLC6A13, SLC6A4, SLC6A6, SLC7A9, SLC9A9, SLC9C2, SLFN14, SLIT2, SLITRK2, SLITRK6, SMC1B, SMIM14, SMIM5, SMN1, SMOC1, SNAI1, SNAI2, SNX31, SOST, SOSTDC1, SOWAHB, SOX7, SP100, SPATA9, SPDEF, SPEF1, SPI1, SPIB, SPINK5, SPINK7, SPMAP1, SPMIP6, SPN, SPOCK3, SPRY4, SPTSSB, SRMS, SRRM4, SSMEM1, SSTR1, ST8SIA6, STC1, STEAP1B, STK31, SULT1A4, SULT1C2, SUMO4, SUPT20HL2, SV2B, SV2C, SYBU, SYNDIG1L, SYT6, TAF7L, TAFA1, TAL1, TAS1R2, TAS2R8, TCEAL7, TCF21, TDO2, TEK, TENM1, TENT5B, TENT5C, TFF1, TGM3, TGM4, TGM6, TGM7, TIGD6, TIMP4, TIPE3, TLCD4-RWDD3, TLR5, TMC8, TMCO2, TMEM100, TMEM119, TMEM130, TMEM170B, TMEM229B, TMEM235, TMEM71, TMPRSS11B, TMPRSS4, TMT1A, TNF, TNFAIP3, TNFRSF14, TNFRSF17, TNFRSF9, TNMD, TNN, TNS2, TOPAZ1, TP53AIP1, TPH1, TRARG1, TRHDE, TRIL, TRIM31, TRIM55, TRIM67, TRIM72, TRIML2, TRPA1, TRPC4, TRPM5, TSHZ2, TSPAN19, TTYH1, TUFT1, TYW1B, UBA7, UBE2V1, UCMA, UNC5A, UPB1, UPP1, USP17L7, UTS2B, VENTX, VIPR2, VSIG1, VSIG8, VSX2, VWA7, VWC2, WAS, WEE2, WFDC1, WFDC12, WNT2, WSCD2, XKR4, XKRX, ZAP70, ZBBX, ZBED1, ZC3H12D, ZCCHC24, ZDHHC15, ZMAT4, ZNF432, ZNF467, ZNF486, ZNF600, ZNF667, ZNF750, ZNF878, ZNF880, ZNF90, ZSCAN4, ZSCAN5B
Column: 41467_2021_22971_MOESM4_ESM.xlsx-A549_VECTOR_NICD1_all-Supplementary_Data_1_NICD1-induced_altered_genes_in_A549_cell
Caption: results showed that Notch signaling was aberrantly activated in patients with LN metastasis (Fig. **1**)  Supplementary Data 1

Paper: PMC8113560
